Paper: PMC7156344
Source: Rummagene, which extracts columns of genes from supplementary tables. Genes are given as human symbols even where the study used another organism, and not in the table's order.

Column: 41380_2018_305_MOESM1_ESM.xlsx-Supplementary_Table_1-Supplementary_Table_1_MAGMA_analysis_of_GWAS_variant_enrichment_in_the_retinoid_panel
Caption: SNP genotyping. Individuals were excluded during quality control (QC) as described in supplementary note **1**  Supplementary Tables 1-4
Genes (106): PPP3R2, ADH4, TBX1, ALDH8A1, MED25, C8G, BCO1, RBP3, CREM, ESRRG, PPP3R1, STRA6, CYP26A1, PRMT2, RBP2, RAI1, ALDH1A3, NSD1, AKR1C3, PRAMEF1, ALDH1A2, NR1H2, HMGA1, ASXL1, RARA, CYP26B1, CYP26C1, RDH13, RDH10, NCOR1, PPP3CC, RPE65, NR4A1, MED1, CALR, UGT1A1, CRABP1, RDH5, BMP2, RBP7, DGAT2, AKR1B10, ADH1C, SDR9C7, PPP3CA, PTF1A, RDH16, PRAMEF2, RBP4, SNW1, VDR, CTBP2, CRABP2, UGT1A3, UGT1A7, DHRS7C, RXRG, SCPEP1, PRAMEF11, UGT1A9, HSD17B6, NR4A2, RARG, RDH11, PPARD, ADH7, DGAT1, BCO2, PPARG, SDR16C5, RBP1, RXRA, ALDH1A1, NCOA2, TTR, ALB, GUSB, PML, CYP1A1, PRAME, SP100, UGT1A8, LRAT, DHRS3, KMT2E, RARB, PPP3CB, LRIF1, NR2C1, RDH12, FUS, TRIM16, ADH1A, PRAMEF12, RETSAT, ACTN4, RXRB, ZNF536, CNOT1, RERE, EZH2, FABP5, RDH8, NCOA6, NCOA1, PLB1

Column: 41380_2018_305_MOESM1_ESM.xlsx-Supplementary_Table_2-Supplementary_Table_2_SKAT-O_gene_level_analysis_of_rare_variants_in_the_retinoid_genes_enriched_with_GWAS_variants
Caption: SNP genotyping. Individuals were excluded during quality control (QC) as described in supplementary note **1**  Supplementary Tables 1-4
Genes (22): RAI1, PPP3R1, RARB, CALR, NR1H2, PPP3CA, RXRG, VDR, ZNF536, CYP26B1, CNOT1, CRABP1, NCOA6, PPP3CC, NR4A2, ALDH1A3, KMT2E, ALDH1A2, MED1, RERE, RXRB, RARG
